Paper: PMC8560858
Source: Rummagene, which extracts columns of genes from supplementary tables. Genes are given as human symbols even where the study used another organism, and not in the table's order.

Column: 41431_2021_917_MOESM16_ESM.xlsx-Sheet1-Supplementary_Table_2_Counts_of_the_number_of_variants_in_each_array_per_ACMG_actionable_gene
Caption: the size of the array is no longer observed (Fig. 3A and Supplementary Table **2**)  Supplementary Table 2
Genes (59): ACTA2, ACTC1, APC, APOB, ATP7B, BMPR1A, BRCA1, BRCA2, CACNA1S, COL3A1, DSC2, DSG2, DSP, FBN1, GLA, KCNH2, KCNQ1, LDLR, LMNA, MEN1, MLH1, MSH2, MSH6, MUTYH, MYBPC3, MYH11, MYH7, MYL2, MYL3, NF2, OTC, PCSK9, PKP2, PMS2, PRKAG2, PTEN, RB1, RET, RYR1, RYR2, SCN5A, SDHAF2, SDHB, SDHC, SDHD, SMAD3, SMAD4, STK11, TGFBR1, TGFBR2, TMEM43, TNNI3, TNNT2, TP53, TPM1, TSC1, TSC2, VHL, WT1

Column: 41431_2021_917_MOESM17_ESM.xlsx-Sheet1-Supplementary_Table_3_Detailed_information_on_coverage_of_CYP450-gene_-alleles_per_array_1_equals_covered_0_equals_not_covered_by_this_array
Caption: 186 *-alleles were evaluated for 12 CYP450 genes. Especially newer arrays such as GSAv1, GSAv**3**  Supplementary Table 3
Genes (12): CYP1A1, CYP1A2, CYP2A6, CYP2B6, CYP2C19, CYP2C8, CYP2C9, CYP2D6, CYP2E1, CYP3A4, CYP3A5, CYP4F2
